Paper: PMC13507845
Source: Rummagene, which extracts columns of genes from supplementary tables. Genes are given as human symbols even where the study used another organism, and not in the table's order.

Column: mmc1.pdf-3-Unnamed_0
Genes (13): TNFSF14 HAVCR2 CTLA4 FOXP3 CD47 CEACAM1 PDCD1LG2 IDO1 CD274 TIGIT PDCD1 LAG3 BTLA

Column: mmc1.pdf-4-Unnamed_0
Genes (6): ABCC1 ABCC3 ABCB1 ABCG2 ABCC2 ABCB5

Column: mmc1.pdf-5-Unnamed_0
Genes (7): ALDH1A1 POU5F1 KLF4 NANOG ALDH2 CD34 SOX2
